Paper: PMC11490821
Gene lists read by software from the paper's tables and supplementary files (Rummagene). Names were converted to human gene symbols, whatever the organism studied; row order is not kept.

Column: main.nxml-Table_2-Dataset_ID
Genes (19): ANXA3, ARG1, CD177, CLEC4D, CYSTM1, GADD45A, GRB10, GYG1, HK3, HP, MAPK14, MCEMP1, PLBD1, RETN, S100A12, S100A8, S100A9, SLC26A8, TLR5

Column: main.nxml-Table_2-GS_Value
Genes (20): AGTRAP, ANXA3, ARG1, BCL6, CD177, CLEC4D, CR1L, FCAR, GPR84, GYG1, HMGB2, IRAK3, METTL9, MS4A6A, PGS1, RAB13, RGL4, SERPINB1, TLR5, USB1
